Gene lists read by software from the paper's tables and supplementary files (Rummagene). Names were converted to human gene symbols, whatever the organism studied; row order is not kept.

Genes (24): ACTRT3, ANGPT2, ATF3, BAG3, C5AR1, DEPP1, DNAJB1, GADD45B, GADD45G, HILPDA, HSPA1A, HSPA1B, HSPB1, IER5, JUN, MAFF, NFIL3, NPAS4, PLIN2, PPP1R15A, RGS16, RRAD, SERPINH1, ZC3H12A
Column: DataSheet4.XLSX-13-HSPA6
Caption: Click here for additional data file

Genes (5): HOMER1, JUND, SAT1, SLC2A13, SLC39A10
Column: DataSheet4.XLSX-14-SLC16A7
Caption: Click here for additional data file

Genes (8): ADAMTS9, DDIT3, DNAJB1, HOMER1, HSPA1B, HSPB1, SAT1, SLC2A13
Column: DataSheet4.XLSX-15-CNTN1
Caption: Click here for additional data file

Genes (23): ADAMTS9, ANGPTL4, ATF3, BACE2, BAG3, CNTN1, DNAJB1, EGR1, GADD45B, HSPA1A, HSPA1B, JUN, LDLR, MAFF, MAPKAPK2, PER1, PPP1R15A, RPL36AL, S100A11, SAT1, SERPINH1, SPP1, UBC
Column: DataSheet4.XLSX-16-HSPB1
Caption: Click here for additional data file

Genes (30): ADM, ANGPT2, ARRDC3, BAG3, CRYAB, CXCL8, DEPP1, DNAJB1, DNAJB4, EMP1, FCGR3B, FOS, FOSL1, GADD45B, GADD45G, HILPDA, HMOX1, HSPA1A, HSPA1B, HSPA6, HSPB1, HSPH1, MAFF, PLIN2, POU4F1, RGS1, SERPINH1, SLC14A1, SOCS3, ZC3H12A
Column: DataSheet4.XLSX-17-HOXC10
Caption: Click here for additional data file

Genes (584): AASDH, ABCB9, ABI2, ACAP3, ADGRB1, ADGRB2, ADGRB3, ADGRL1, ADGRV1, AGBL4, ALDH3A2, ANAPC16, ANK2, ANKRD10, ANKRD36B, ANKRD49, ANKS3, AP4B1, APOLD1, ARHGAP20, ARHGAP32, ARHGAP44, ARHGEF26, ARID5B, ARK2C, ARMC2, ARPP19, ASPNAT, ASTN1, ATP1B1, ATP1B3, ATP2A2, ATP2B2, ATP2B3, ATP9B, ATR, ATXN10, B9D1, BABAM2, BAIAP2, BAZ2B, BDH1, BEX2, BEX3, BEX4, BIN1, BMP6, BMPER, BRINP1, BSN, C14orf132, C6orf141, CABP1, CACNA1A, CACNA1B, CACNA1H, CACNA2D2, CACNA2D3, CACNG2, CADPS, CALB1, CALM1, CALY, CAMK4, CAMKK2, CAMKMT, CARMIL1, CAT, CATSPER2, CCDC57, CCDC78, CCDC85A, CCND2, CCND3, CCNH, CCNL2, CCSER2, CD47, CDC16, CDH12, CDH8, CENPC, CEP164, CEP350, CEP68, CES4A, CFAP221, CFAP46, CFAP96, CHST15, CKMT1B, CLASP2, CLEC2L, CLK4, CLMN, CLTC, CLU, CMSS1, CNTNAP1, CNTNAP5, COG1, COL19A1, COL25A1, COMMD6, CORO2B, CORO6, CPLX1, CRB1, CRYAB, CRYM, CTNNA2, CTXN1, CWF19L2, DAAM1, DACH1, DCLK1, DCX, DDX17, DDX24, DDX25, DDX42, DENND4A, DENND6B, DGKI, DGKZ, DHDDS, DNAAF9, DNAH2, DNAJC10, DNM1L, DRC11, DYNC2LI1, DYNLL1, EEF1A1, EFHD1, EFR3B, EGFR, EIF5, ELK1, ELOVL6, EML4, ENOSF1, ENTPD3, EPHA5, ESRRG, ETFDH, EXOC7, EXOG, EYA3, FAIM2, FAM133B, FAM135B, FARSB, FAXC, FBXL7, FBXO9, FCHO2, FGF12, FGFR1OP2, FHIP1A, FILIP1, FLRT2, FMNL2, FNIP2, FOXP1, FOXRED1, FRY, FSTL4, FSTL5, FTCDNL1, FTL, GAB1, GABARAPL1, GABRG3, GAD2, GALNT11, GALNT17, GAP43, GARNL3, GFAP, GLRA3, GLT1D1, GNG4, GNPTAB, GOLGA8A, GOLGA8B, GOT1, GPC6, GPCPD1, GPHN, GPLD1, GPR149, GPR158, GPRASP1, GRAMD1B, GRAMD1C, GRB14, GRIA2, GRID1, GRIK2, GRIK4, GRIN1, GRIN2A, GRIN2B, GRM3, GRM5, GRM8, GSDMB, GSTA4, HAGH, HECW1, HERC2, HERC4, HES4, HGSNAT, HIF1A, HIF3A, HIPK4, HIVEP3, HMGCR, HMGN1, HP1BP3, HPCA, HSD11B2, HSP90AA1, HSPH1, HTR2C, HTR4, HTT, ICA1, ICA1L, IDH2, IFT27, IFT54, IGF1R, IMMT, INF2, INPP5D, INTU, IP6K2, IQCK, IRS2, ITFG1, KAT2B, KAZN, KCNB1, KCNF1, KCNH1, KCNH7, KCNIP4, KCNJ6, KCNK1, KCNQ5, KIAA0319L, KIAA1217, KIDINS220, KIF1B, KIF21A, KIF3C, KLHL2, KLHL24, KMT2E, KNOP1, KTN1, KYAT3, LAMB1, LANCL2, LCLAT1, LENG8, LETMD1, LMF1, LMTK2, LONRF3, LOXHD1, LPL, LRRC28, LRRC49, LRTM2, LYPLAL1, MAEA, MAGED1, MAPK1, MAST3, MATCAP1, MBNL1, MBNL2, MBP, MCF2L, MDH1, ME3, MECR, MED13L, MERTK, MGAT3, MICAL3, MIGA1, MLLT3, MMD2, MPPED2, MRAS, MRPS25, MRPS5, MRPS6, MTG2, MTMR1, MTR, MTX2, MYEF2, MYT1L, NAA15, NAA16, NASP, NAV2, NBEA, NBPF12, NBPF15, NCOA7, NEFM, NEGR1, NEK10, NELFA, NELL2, NETO2, NF1, NFATC2, NFATC2IP, NFE2L2, NFKBIZ, NIPBL, NIPSNAP2, NKAIN2, NLGN4X, NNAT, NOL10, NOL8, NOS1, NOVA1, NOX5, NOXA1, NPEPL1, NPTN, NR2C1, NRCAM, NREP, NSD3, NSF, NTM, NUDT5, NUFIP2, NUP214, NYAP2, OCIAD1, OGT, OPA1, OSGEP, OTUD4, P4HTM, PAAF1, PABPC1, PAK1, PARD3, PARN, PCGF5, PCID2, PCMTD1, PCMTD2, PCP4, PCSK2, PDE2A, PDE3B, PDLIM5, PDZD7, PELI1, PHACTR1, PHF21B, PIAS2, PID1, PIGG, PIGZ, PILRB, PKN2, PLCB1, PLCG2, PLEKHA7, PLPPR4, PNISR, PNN, PNPT1, PPFIA1, PPIP5K2, PPM1E, PPM1K, PPME1, PPP1R1B, PPP1R9A, PPP2R2C, PPP2R5C, PREPL, PRKCB, PRKD1, PRMT8, PRP4K, PSME4, PTK2, PTPRG, PTPRK, PTPRN2, PTPRR, PWWP2A, RAB3C, RAB6A, RAP1GAP, RAPGEF5, RASD1, RASGRP1, RB1, RBFOX2, RBM17, RBMX, REPS1, RFC3, RFX4, RGL2, RGS11, RGS4, RGS7BP, RHOBTB3, RIC3, RIMS1, RIN2, RIT2, RNF130, RNF212, RNPC3, ROBO2, ROCK1, RPAIN, RPL14, RPL30, RPL31, RPL37, RPS23, RPS24, RPS25, RSRP1, RTF1, RTN4, RYR3, SAFB2, SAT1, SCG5, SCLT1, SCN2A, SCN3B, SDCBP, SDHC, SEMA3C, SEMA5B, SESN1, SESN3, SFMBT2, SFXN5, SGIP1, SGK1, SH3RF1, SKIC8, SLC12A5, SLC22A17, SLC24A2, SLC25A13, SLC25A26, SLC25A36, SLC30A9, SLC35F1, SLC39A10, SLC39A11, SLC6A1, SLC7A11, SLC7A8, SLIT1, SLIT3, SMPD3, SMPD4, SNAP25, SNAP91, SNCA, SNPH, SNX3, SNX31, SNX9, SON, SORCS2, SORL1, SPART, SPATA2L, SPG7, SPHKAP, SPON2, SPTAN1, SRCIN1, SRGAP2B, SRGAP3, SRSF5, SRSF7, ST6GAL2, STK38, STMN2, STMN3, STRIP2, STXBP1, STXBP5L, SUGP2, SUMF2, SUSD4, SV2B, SVOP, SYN2, SYT1, SYT11, SYT12, SYT2, SYT5, SYT7, TARBP1, TASP1, TCF7L1, TDRD3, TECPR1, TECTA, TESPA1, TFCP2, THOC2, THRB, THUMPD2, TIMP3, TLL1, TMEM120B, TMEM175, TMEM38A, TMEM47, TMEM59L, TNIK, TOB1, TP53BP1, TPCN2, TPT1, TRIM9, TRPC1, TSC1, TSC2, TSC22D1, TSPOAP1, TTC21A, TUBA1A, TUBG2, TUBGCP2, TXNDC11, UBE3C, UBR5, UCHL1, ULK3, USP47, VDAC1, VEZT, VPS53, VWA5B2, VWC2, WDR11, WDR37, WNK2, WSB1, XKR4, XPO1, YWHAZ, ZBTB1, ZBTB20, ZFR, ZFX, ZHX3, ZKSCAN1, ZNF236, ZNF532, ZNF536, ZNRF3
Column: DataSheet4.XLSX-18-TAC1
Caption: Click here for additional data file

Genes (394): AASDH, ABCB8, ACAP3, ACAT2, ADAM33, ADAMTS16, ADGRB3, ADGRL1, AEBP2, AGBL3, AGBL4, ANK2, ANKRD36B, ANKS3, ARHGAP20, ARK2C, ARMCX3, ASPH, ATG14, ATP1B1, ATP1B3, ATP2A2, ATP2B2, ATP2B3, ATP9B, ATR, B2M, B3GNT5, BABAM2, BCL2, BCL6, BDH1, BEX1, BEX2, BEX3, BEX4, CACNA1B, CACNA2D3, CACNB1, CACNG2, CADPS, CALB1, CALM1, CALR, CCND3, CCSER2, CDH12, CDH13, CDH22, CDH8, CEP68, CES4A, CFAP221, CHGA, CHGB, CHRM2, CLEC2L, CLMN, CLTC, CNOT4, CNTNAP5, COL19A1, CORO6, CPVL, CRB1, CYB5R1, DAAM1, DACH1, DCLK1, DCX, DDX24, DGKI, DHDDS, DHX35, DNAJB1, DNAJC10, DNAJC2, DNM1L, DTNA, DYNC1I1, DYNC2LI1, EGFR, EIF5, ELOVL6, ENAH, ENOSF1, ENTPD3, EPHX2, ERC2, ERCC3, ESRRG, ETFDH, EXOG, EYA3, FAIM2, FAM135B, FAM204A, FDPS, FGF12, FLRT2, FMNL2, FN3K, FNIP2, FOXP1, FOXRED1, FRY, FSTL5, FTL, FXR1, GAB1, GABARAPL1, GALNT11, GAP43, GDAP1, GFAP, GFM1, GFOD1, GKAP1, GLRA3, GLT1D1, GNG4, GOLGA8A, GOLGA8B, GOLIM4, GOT1, GPC6, GPCPD1, GPHN, GPLD1, GPT2, GRAMD1B, GRIA2, GRID1, GRIK2, GRIK4, GRIN1, GRIN2A, GRIN2B, GRIN3A, GRM3, GRM8, GSTA4, GSTK1, HAPLN1, HECA, HECW1, HERC2, HERPUD1, HIBCH, HMGCR, HMGCS1, HMGN1, HMGN2, HPCA, HSP90AA1, HSPA1B, HSPB1, HSPD1, HSPH1, ICA1, ICA1L, IDI1, IFNGR1, IFT54, IGFBP5, IMMT, INF2, INTU, ITFG1, ITPKB, ITPR2, KCNB1, KCNH7, KCNIP4, KCNJ6, KIAA0319, KIAA0319L, KIAA1217, KIF21A, KTN1, LANCL2, LENG8, LMF1, LRFN2, LRP4, LRP8, LRPPRC, LRRC49, LRRC4C, LUZP2, LYPLAL1, MAEA, MAP3K20, MAP3K7, MAPK1, MATCAP1, MBNL2, MDH1, ME3, MECR, MED14, MED21, MFN1, MMD2, MOV10, MRPS25, MSMO1, MTMR1, MTR, MTX2, MYO16, NAA15, NAA16, NAV2, NBEA, NEGR1, NEK10, NELL1, NELL2, NF1, NFE2L2, NIPBL, NKAIN2, NLGN4X, NOS1, NOXA1, NRBP2, NRCAM, NRXN1, NSD3, NSF, NTM, NUDT5, NUP210, NXPH1, NXPH2, OCA2, OGFOD3, OLFM3, ORMDL1, OSBPL10, OSGEP, OTUD4, OXCT1, P4HTM, PAAF1, PCGF5, PCMTD1, PCP4, PCSK2, PDE3B, PGAM1, PIAS2, PID1, PILRB, PKN2, PLCB1, PLCG2, PLPPR4, PNISR, PNMA3, PNN, PPIP5K2, PPME1, PPP1R9A, PPP2R2B, PRKD1, PRP4K, PRSS12, PSME4, PTK2, PTPN13, PTPRG, PTPRK, PTPRN, PTPRZ1, PWWP2A, RAB3B, RAB3C, RAB6A, RAF1, RANBP17, RAP1GAP, RBFOX2, RBMX, RCN2, REPS1, RGS11, RGS5, RHOBTB3, RHOT2, RIC3, RIMS1, RIT2, RND3, RNF130, RNF19A, RNPC3, ROBO2, RPL14, RPL24, RPL30, RPL31, RPL35A, RPL37, RPL41, RPL6, RPS19, RPS23, RPS24, RPS27A, RPS4X, RPS7, RSRP1, RTF1, RTN1, RTN4, SAT1, SCG2, SCLT1, SEMA5A, SEMA5B, SERF2, SERPINB9, SESN1, SFMBT2, SGIP1, SH3BP5, SLC12A5, SLC16A14, SLC16A9, SLC24A2, SLC25A36, SLC25A5, SLC30A9, SLC35F1, SLC7A11, SLC7A8, SLC9A6, SMYD2, SNAP25, SNAP91, SNCA, SON, SPART, SPCS1, SQLE, SRSF5, SRSF7, SST, STMN2, STMN3, STX3, STXBP1, STXBP5L, SUCLA2, SUSD4, SYN2, SYNPO2, SYT1, TAOK3, TARBP1, TFRC, THRB, TIMP3, TLL1, TNIK, TP53BP1, TPCN2, TPT1, TRIM9, TRPC1, TRPC5, TSHZ1, TUBB2A, UBE2QL1, UBE3C, UBN1, ULK3, USP47, USP53, VEZT, VPS53, VWC2, WIF1, WNK2, WSB1, XKR4, XPO1, YWHAZ, ZBTB1, ZBTB44, ZDHHC11B, ZNF516
Column: DataSheet4.XLSX-19-EPHA5
Caption: Click here for additional data file

Genes (472): ABCC1, ACAP3, ACSS3, ACTG1, ADD3, ADGRB3, ADGRG1, ADGRL1, ADIPOR2, ADM, AEBP1, AEBP2, AGBL4, AHNAK, AIG1, ALDH1L1, ANAPC16, ANGPT1, ANGPTL4, ANK2, ANKRD10, AP1B1, AP3D1, APCDD1, APOD, APOLD1, AQP4, ARHGAP32, ARHGAP5, ARHGEF3, ARHGEF40, ARID5B, ARPP19, ATOH8, ATP1A2, ATP1B1, ATP1B3, ATP2B2, B2M, B3GNT5, BAG3, BAIAP2, BANP, BAZ2B, BBX, BCAN, BCAR3, BCL2, BCL6, BEX3, BHLHE41, BIN1, BNC2, BRI3, BRINP1, C2orf72, C3, CA2, CACNA1A, CACNA2D3, CALCOCO2, CALM1, CAMK4, CAMKMT, CAPN2, CARMIL1, CAT, CBR1, CCDC85A, CCND3, CCSER2, CD44, CD47, CD74, CDH12, CDH13, CEBPD, CEP350, CFAP221, CGGBP1, CHI3L1, CHORDC1, CHST15, CHSY1, CIRBP, CLASP2, CLK1, CLMN, COL19A1, COL5A3, COL9A2, COX20, CP, CRB1, CREBRF, CRY2, CRYAB, CSPG5, CSRP1, CSTB, CTNNA2, DDX17, DDX24, DENND2B, DENND4A, DGKI, DHRS3, DNAAF9, DNAH11, DNAJB1, DNM1L, DPP6, DTNA, DYNC2LI1, DYNLL1, EEF1A1, EFHD1, EFR3B, EGFR, EGR1, EIF5, EML4, EMP1, ENAH, ENOSF1, ENSA, ENTPD1, EPS15, ERBIN, ESRRG, ETFDH, EVC2, EXOC7, FBXL7, FBXO32, FKBP10, FKBP5, FLRT2, FMNL2, FOSL2, FOXP1, FRY, FTCDNL1, FTL, FXR1, GAB1, GADD45B, GALNT15, GCNA, GDAP1, GEM, GFAP, GJA1, GLIS3, GLUL, GNPTAB, GOLGA3, GOLGA8A, GOLGA8B, GPC6, GPCPD1, GPHN, GPT2, GRAMD1B, GRAMD1C, GRAMD2B, GRIA2, GRID1, GRM3, GRM5, HERC4, HERPUD1, HES1, HES4, HIBCH, HIF1A, HIF3A, HLA-A, HLA-C, HLA-DRA, HMBOX1, HMGN1, HMGN2, HPCAL1, HSP90AA1, HSPA1A, HSPA1B, HSPA2, HSPB1, HSPB8, HSPD1, HSPH1, HVCN1, ICA1, ICA1L, ID3, ID4, IER2, IFITM3, IGF1R, INF2, INPP5B, INTU, IRS2, ITFG1, ITGA10, ITGAV, ITPKB, ITPR2, JADE2, JDP2, KAT2B, KAZN, KCNIP3, KCNIP4, KIAA0319, KIAA0319L, KIAA1217, KIF1B, KLF15, KLHL24, KMT2E, LARP1, LCLAT1, LENG8, LETMD1, LIFR, LRIG1, LRMDA, LRP4, LRRC49, LRRC4C, LRSAM1, MAFF, MBNL1, MBNL2, MBP, MCF2L, MDH1, MERTK, MICAL3, MKNK2, MPPED2, MRAS, MRPS5, MRPS6, MSI2, MT1E, MT2A, MT3, MTMR1, MYEF2, MYO16, NAA16, NAV2, NBEA, NCALD, NCOA7, NDRG1, NDUFV1, NEGR1, NF1, NFE2L2, NFKBIZ, NIPBL, NKAIN2, NOVA1, NRBP2, NRCAM, NRXN1, NSD3, NTM, NUAK1, NUFIP2, OPHN1, ORMDL1, P2RX7, P4HA1, P4HA2, PACS2, PAPOLA, PARD3, PCGF5, PCP4, PDGFRB, PDK4, PDLIM5, PER1, PHACTR1, PHF10, PHYHD1, PIAS2, PIGC, PKD1, PKN2, PLA2G4C, PLCG2, PLEKHG1, PLOD1, PLOD2, PLP1, PNISR, PNN, PON2, PPARA, PPIP5K2, PPM1K, PPP1R9A, PPP2R2B, PRKCB, PRKCE, PRKD1, PRKX, PRP4K, PTK2, PTN, PTPN13, PTPRC, PTPRG, PTPRK, PTPRS, PTPRZ1, RAMP1, RANBP17, RANBP3L, RAPGEF5, RASSF4, RCN2, RFTN2, RFX4, RGCC, RHOB, RHOBTB3, RHOJ, RIC3, RIN2, RNF130, RNF19A, RNF217, RNPC3, ROBO2, RPL10, RPL11, RPL14, RPL18, RPL24, RPL27A, RPL30, RPL32, RPL35A, RPL41, RPL6, RPLP1, RPS12, RPS19, RPS23, RPS24, RPS25, RPS27A, RPS4X, RPS6, RPS7, RSRP1, RTN1, RTN4, RYR3, S100A11, SAMHD1, SAT1, SCD, SCG2, SCG5, SCIN, SCLT1, SDCBP, SDCCAG8, SELENOM, SEM1, SEMA3C, SERF2, SERINC5, SERP1, SERPINE2, SERPINH1, SFMBT2, SFXN5, SGIP1, SGK1, SH3RF1, SKIC8, SKIL, SLC14A1, SLC15A2, SLC16A9, SLC1A3, SLC24A2, SLC25A36, SLC38A2, SLC39A11, SLC39A12, SLC6A1, SLC7A2, SMAD6, SMARCA4, SNAP25, SNCA, SNX3, SON, SORCS2, SORL1, SORT1, SPARC, SPP1, SPPL2B, SPTAN1, SRCIN1, SREBF2, SRGAP3, SRRM2, SRSF5, SRSF7, STAB1, STIP1, STRIP2, SUGP2, SYNPO2, SYT11, SYTL4, TAC1, TAOK3, TARBP1, TCF7L1, TCF7L2, TDRD3, TFRC, THRB, TIMP3, TMBIM6, TMEM38A, TOB2, TOM1L2, TPT1, TRIM56, TRIM9, TRPC1, TSC22D1, TSHZ1, TTLL7, TTYH3, TUBA1A, TUBB2A, TUBB2B, TXNIP, UBR5, UCHL1, USP47, VCAN, VEGFA, VIM, WSB1, XPO1, YAP1, YY1, ZBTB1, ZBTB20, ZFP36L1, ZHX3, ZMYND8, ZNF334, ZNF516, ZNF536, ZNRF3
Column: DataSheet4.XLSX-20-ADGRV1
Caption: Click here for additional data file

Genes (53): ANGPT2, ANGPTL4, AZGP1, BAG3, C11orf96, CEBPB, CKS2, DDIT4, DEPP1, DNAJB1, EGR1, FPR1, GADD45B, GADD45G, HILPDA, HSPA1A, HSPA1B, HSPB1, HSPE1, IFITM2, IP6K3, JUNB, MAFF, MXD1, NFKB2, NFKBIA, NGFR, PER1, PLEKHF1, PLIN2, PTPN6, RAB20, RGS2, RHBDF2, ROM1, S100A11, S100A8, S100A9, SAT1, SERPINA1, SERPINH1, SIPA1, SLC11A1, SLC2A5, SLC39A10, SNAI1, SPP1, STX11, TMIGD3, TNFRSF12A, TNFRSF1B, TRIP10, ZC3H12A
Column: DataSheet4.XLSX-21-HSPA6
Caption: Click here for additional data file

Genes (44): AR, ATF2, BCL6, CTCF, E2F1, E2F6, ELF1, ETS2, FLI1, FOXM1, FOXO1, FOXO3, FOXP1, HOXA1, HOXA4, HOXA6, HOXB13, HOXB7, HOXC6, HSF1, LEF1, MAZ, MEF2A, MEIS1, MYB, MZF1, POU3F2, REST, SMAD4, SOX4, SP1, SP4, SRF, STAT1, STAT3, STAT4, STAT5A, STAT5B, TAL1, TBP, TBX5, USF2, VDR, YY1
Column: DataSheet8.XLSX-TF_consortium_all-HES1
Caption: Click here for additional data file

Genes (38): AR, ATF2, BCL6, CTCF, E2F1, E2F6, ELF1, ETS2, FOXM1, FOXO1, FOXO3, HOXA4, HOXA6, HOXB13, HOXB7, HOXC6, HSF1, LEF1, MAZ, MEF2A, MEIS1, MZF1, POU3F2, REST, SMAD4, SOX4, SP1, SP4, SRF, STAT1, STAT3, STAT4, STAT5B, TAL1, TBP, USF2, VDR, YY1
Column: DataSheet8.XLSX-TF_consortium_expressed-HES1
Caption: Click here for additional data file

Genes (378): AHR, AHRR, APC, AR, ARID1A, ARID1B, ARID2, ARID3A, ARNT, ASCL1, ASXL1, ATF1, ATF2, ATF3, ATRX, BACH1, BACH2, BATF3, BCL11A, BCL3, BCL6, BCOR, BHLHE40, BMAL1, BMI1, BPTF, BRCA1, BRD2, BRD3, BRD4, BRD7, CBFA2T3, CBFB, CBX2, CBX3, CBX8, CCNT2, CDK7, CDK8, CDK9, CEBPA, CEBPB, CEBPD, CHD1, CLOCK, CREB1, CREBBP, CRY1, CTBP2, CTCF, CTNNB1, DDX5, DPF1, DRAP1, E2F1, E2F3, E2F4, E2F6, E2F8, EBF1, EBF3, EGLN2, EGR1, EGR2, EHMT2, ELF1, ELK1, ELK3, EP300, EPAS1, ERF, ESRRA, ETS1, ETS2, ETV1, ETV4, ETV6, EWSR1, EZH1, EZH2, FOS, FOSL2, FOXG1, FOXH1, FOXK1, FOXM1, FOXO1, FOXO3, FOXP2, GABPA, GATA2, GATA3, GATAD1, GLI2, GLI4, GLIS1, GMEB2, GTF2B, GTF2I, GTF3C2, GTF3C5, HBP1, HCFC1, HDAC1, HDAC2, HDAC6, HES1, HEXIM1, HEY1, HIF1A, HINFP, HMG20A, HNF4A, HOXA4, HOXA6, HOXB13, HOXB7, HOXC6, HSF1, ILF3, INO80, IRF1, IRF2, JMJD1C, JMJD6, JUN, JUNB, JUND, KAT5, KLF10, KLF12, KLF15, KLF3, KLF4, KLF5, KLF6, KLF9, L3MBTL2, LARP7, LEF1, LHX2, LMNB1, LMO2, MAFF, MAFK, MAML3, MAX, MAZ, MBD2, MBD3, MED1, MED12, MEF2A, MEF2C, MEIS1, MITF, MNT, MRE11, MTA3, MXI1, MYC, MYCN, MYF5, MYNN, MYOD1, MYOG, MZF1, NCOR1, NCOR2, NEUROD1, NEUROG2, NFAT5, NFATC1, NFATC3, NFE2L2, NFIA, NFIC, NFIL3, NFKB1, NFKB2, NFYA, NFYB, NIPBL, NOTCH1, NR1H2, NR1H3, NR2F2, NR3C1, NR3C2, NR4A1, NRF1, NRIP1, OGT, OSR2, OTX2, PATZ1, PAX5, PAX6, PBX1, PBX3, PCGF1, PCGF2, PHF8, PIAS1, PLAG1, PML, POLR2A, POU2F1, POU2F2, POU3F2, PPARG, RAC3, RAD21, RARA, RARG, RB1, RBBP5, RBCK1, RBL2, RBPJ, RCOR1, RELA, RELB, REST, RFX2, RFX3, RFX5, RING1, RNF2, RUNX1, RUNX1T1, RUNX3, RXRA, RXRG, RYBP, SAP30, SCRT1, SETDB1, SFMBT1, SIN3A, SIX1, SIX2, SIX5, SKI, SMAD2, SMAD3, SMAD4, SMARCA4, SMARCB1, SMARCC1, SMARCC2, SMARCE1, SMC1A, SMC3, SNAI2, SOX4, SP1, SP2, SP4, SRC, SREBF1, SRF, STAG1, STAT1, STAT2, STAT3, STAT4, STAT5B, SUMO1, SUMO2, SUPT5H, SUZ12, TAF1, TAF3, TAF7, TAL1, TBL1X, TBL1XR1, TBP, TCF12, TCF3, TCF4, TCF7L2, TEAD1, TEAD4, TET2, TFAP2A, TFAP4, TFDP1, THAP1, THAP11, TP53, TRIM28, TSC22D4, TWIST1, UBN1, UBTF, USF1, USF2, VDR, VEZF1, WDHD1, WDR5, XBP1, XRN2, YAP1, YY1, ZBTB10, ZBTB16, ZBTB17, ZBTB2, ZBTB26, ZBTB33, ZBTB48, ZBTB6, ZBTB7A, ZBTB7B, ZC3H8, ZEB1, ZFP28, ZFP64, ZFX, ZKSCAN1, ZMIZ1, ZMYM3, ZNF121, ZNF134, ZNF140, ZNF143, ZNF146, ZNF18, ZNF22, ZNF250, ZNF260, ZNF263, ZNF264, ZNF281, ZNF30, ZNF317, ZNF320, ZNF324, ZNF329, ZNF331, ZNF35, ZNF350, ZNF382, ZNF384, ZNF41, ZNF410, ZNF419, ZNF436, ZNF449, ZNF467, ZNF490, ZNF528, ZNF547, ZNF549, ZNF554, ZNF574, ZNF586, ZNF595, ZNF639, ZNF667, ZNF680, ZNF75A, ZNF76, ZNF768, ZNF770, ZNF778, ZNF784, ZNF8, ZNF83, ZNF92, ZSCAN16, ZSCAN2, ZSCAN22, ZSCAN5A, ZXDC
Column: DataSheet8.XLSX-TF_consortium_score-TFs
Caption: Click here for additional data file

Genes (65): ACTRT3, ADM, ANGPT2, AREG, ARRDC3, ATF3, BAG3, C5AR1, CCDC33, CCL19, CDHR4, CH25H, CR1, CRYAB, CX3CR1, CXCL8, DDI2, DEPP1, DHFR, DNAJB1, DNAJB4, DYDC2, EMP1, FCGR3B, FOS, FOSL1, GADD45B, GADD45G, HILPDA, HMOX1, HOXC10, HSPA1A, HSPA1B, HSPA6, HSPB1, HSPH1, IER5, JUN, LRRC71, LTF, MAFF, NFIL3, NPAS4, NPIPA8, NPIPB15, PLIN2, POU4F1, PPP1R15A, PTGS2, RGS1, RGS16, RPL17-C18orf32, RPS10-NUDT3, RRAD, SERPINH1, SIK1, SLC14A1, SLC38A5, SOCS3, SPAG6, STC1, THBS1, TIPARP, TMIE, ZC3H12A
Column: DataSheet3.XLSX-brain_early_striatal-genes
Caption: Click here for additional data file

Genes (171): ABRA, ACTRT3, ADA, ADAMTS9, ADGRE2, ADRA2B, ANGPT2, ANGPTL4, ANKRD37, ARC, ARID5A, ATF3, AZGP1, BACE2, BAG3, BCL2A1, C11orf96, C1orf162, C4orf54, C5AR1, C5AR2, CALCA, CCL3, CCL4, CCL4L2, CD300A, CD300C, CEBPB, CKS2, CNTN1, CSRNP1, CST7, CXCL16, DDIT3, DDIT4, DDX39A, DEPP1, DNAJB1, DUSP2, DYRK3, EFNA1, EGR1, EGR2, EGR4, EIF4A3, EIF4EBP1, ERF, F2RL3, FAM217B, FERMT3, FOSB, FPR1, FXYD3, GADD45B, GADD45G, GLA, GPR84, H1-2, H2AC19, H2AC8, H2BC18, H2BC21, H2BC5, H2BC8, H3C10, H4C5, HILPDA, HOMER1, HSPA1A, HSPA1B, HSPA6, HSPB1, HSPE1, ICOSLG, IER3, IER5, IFI30, IFITM2, IGFLR1, IL1B, IL1RN, IL4I1, IP6K3, ISG20, JUN, JUNB, JUND, KCTD11, KIF19, KIFC1, LDLR, LILRB3, LMNA, LYPLA1, MAFF, MAPKAPK2, MMP19, MXD1, MYO1G, NFIL3, NFKB2, NFKBIA, NFKBID, NGFR, NPAS4, NR4A1, NR4A2, NXT1, OLR1, OSTN, PCDHA5, PCDHB2, PER1, PGAM2, PLAUR, PLEKHF1, PLIN2, PNP, POLR1H, PPP1R15A, PTPN6, RAB20, RELT, RGS16, RGS2, RHBDF2, RNF122, ROM1, RPL36AL, RPS6KA1, RRAD, S100A11, S100A8, S100A9, SAT1, SBNO2, SCAI, SERPINA1, SERPINE1, SERPINH1, SFN, SIPA1, SLC11A1, SLC16A3, SLC16A7, SLC2A13, SLC2A5, SLC39A10, SNAI1, SPP1, STX11, STXBP2, TCIRG1, TENT5C, TGFB1, THEMIS2, TMBIM1, TMIGD3, TNFAIP6, TNFRSF12A, TNFRSF1B, TNFSF9, TNIP2, TREML1, TRIP10, TYMP, UBC, ZACN, ZC3H12A, ZHX1-C8orf76, ZNF331
Column: DataSheet3.XLSX-brain_early_cortical-genes
Caption: Click here for additional data file

Genes (134): ACOT2, ACSF3, ANXA11, ASPNAT, ATXN7L3, BBS12, BBS7, C1orf115, C3orf80, CA13, CASP5, CCL19, CCL20, CCL8, CD300E, CDK2, CEP152, CFAP206, CHIT1, CHORDC1, CISH, CLDN1, CSF2, CXCL6, DDX52, DLL4, DNAJB13, EDN1, EVC2, FAM111A, FAM124A, FAM177A1, FGF2, FGFR1OP2, FNDC10, FZD7, GK5, GM2A, GTF2E2, HBA1, HBA2, HBG1, HBG2, HDHD5, HECW2, HHLA2, HPSE, HYCC1, IFT81, IGFN1, IL12B, IL19, IL23A, IL2RA, IL6, INHBA, JRKL, KANSL1L, KCNJ15, KLC2, KRCC1, KTN1, LOXL2, MAPRE3, MCFD2, MCTP2, MMP8, MPND, MYEOV, NAGLU, NAMPT, NEK11, NKX3-1, NME7, NOD2, NT5E, OSM, OTOF, P3H2, PF4, PGAP3, PHTF1, PID1, PLCB4, PLEKHN1, PLXNB1, PPBP, PPM1H, PRDM8, PROCR, PRXL2B, PTGES, PTGS2, PVALB, R3HCC1, RASEF, RETN, RUBCNL, RYR1, S100A12, SCARF2, SDCCAG8, SERPINA9, SERPINB7, SERPINB9, SGK1, SLC25A37, SLC25A39, SLC25A43, SLC45A1, SMO, SMPDL3A, SNX25, SOX13, SOX5, SPARC, STAC, STX1A, TEFM, TGFA, TIA1, TMEM54, TMPRSS9, TSPAN33, TTLL7, TYRO3, VCAN, VEGFA, VWCE, WASF1, ZDHHC13, ZDHHC2, ZNF414, ZNF654
Column: DataSheet3.XLSX-blood-genes
Caption: Click here for additional data file

Paper: PMC8554124 (part 16 of 20)
